Paper: PMC8108452
Source: Rummagene, which extracts columns of genes from supplementary tables. Genes are given as human symbols even where the study used another organism, and not in the table's order.

Column: v1.xml-Table_2-Associated_Co-mutation
Genes (10): AKT1, ALK, ERBB2, MAP2K1, NRAS, PIK3CA, RET, ROS1, STK11, TP53
